Source: Rummagene, which extracts columns of genes from supplementary tables. Genes are given as human symbols even where the study used another organism, and not in the table's order.

Genes (394): ABCA12, ABCA5, ABHD12, ACSS2, ADAD2, ADGRL1, ADGRL4, ADM, ADPGK, AFG2A, AGBL1, AGBL4, AK3, ALDH1A2, ALG5, ALK, ALS2, AMY2B, ANKRD7, ANXA2, AQP2, AQP5, AQP6, ARHGAP17, ARHGEF18, ARID1B, ARIH1, ARL15, ARMC9, ASDURF, ASF1A, ASNSD1, ATG10, ATP2C2, ATP5IF1, ATXN1, AVP, B3GALT5, B3GNT4, BBS4, BCAS4, BFAR, BMPR1B, BPNT1, BTNL9, C21orf140, CACNA1D, CADM2, CATSPERT, CBLB, CBLN4, CBX2, CBX4, CBX8, CCDC66, CCNG2, CDC37L1, CDC40, CDHR4, CENPA, CEP290, CEP78, CERKL, CHMP3, CHMP4B, CHSY1, CLASP2, CLIC6, CLSTN1, CMSS1, CNTNAP2, CNTNAP5, COL2A1, COL8A1, CORIN, CORO7, CPXM1, CRY1, CRYBB2, CRYBB3, CSF1R, CSMD1, CTNNA3, CTSC, DDRGK1, DDX56, DDX6, DEUP1, DGKB, DIABLO, DISC1, DNAAF1, DNAAF10, DNAI1, DNAJC8, DPH6, DPYSL5, DSC2, DTNA, DYNC2H1, EBF1, EEF2K, EFEMP1, EIF4A2, ELAVL4, ELOVL2, ELOVL5, ENOX1, ENPP7, ENTREP2, ENY2, EPB41L2, ERC2, ERICH6B, ESRRB, EXOSC8, FABP3, FAM117A, FAM184A, FAM219A, FARSB, FASTKD5, FHOD3, FOXJ3, FRYL, FUT8, FYN, GABRG3, GAP43, GCA, GCM1, GDI2, GLIS2, GNRH2, GOLGA4, GOLM2, GPC5, GPC6, GRM5, GSS, GTF2F2, GUCA2A, GUCA2B, HDHD2, HEATR5B, HIPK2, HMGXB3, HS3ST2, HTR5A, HYDIN, IARS2, IER3IP1, IMMP2L, IMPDH1, INKA1, INO80C, INTS4, IRS1, ITPA, ITPR1, JMJD7, KAT7, KCND3, KCNE1, KCNE2, KCNG4, KCNH7, KCNQ5, KCTD21, KDM3A, KIAA1671, KIAA1958, KLF10, KRT10, KRT12, KRT20, KSR1, LALBA, LCA5, LCN1, LCN6, LHX2, LIFR, LNX2, LPP, LRATD2, LRMDA, LRRC43, LRRC58, LRRIQ3, LRRTM3, LSM8, LZTS3, MAGEL2, MALRD1, MAPKBP1, MATN2, MBP, MCM4, MCM9, MCOLN1, MEAK7, MEI4, METTL24, MIDEAS, MKRN3, MMS22L, MOCOS, MOGAT1, MPP7, MRPS2, MRPS26, MTARC1, MTARC2, MTERF2, MYH7B, MYO5B, MYO5C, NAALADL2, NALF1, NCKAP1, NCR3LG1, NDN, NDUFAF2, NEBL, NECAB2, NEUROD1, NFAT5, NKX2-5, NLGN1, NT5DC1, NUCB2, NUDCD1, NUP98, OGDH, OSR2, OXT, PAM16, PARD6B, PARN, PAX2, PAX9, PCDH9, PCED1A, PCP4, PCSK5, PDE1A, PDE4B, PDE6A, PDGFC, PDGFRB, PEX11G, PHKB, PKNOX2, PLA1A, PLA2G4B, PLA2R1, PLCB1, PLCH1, PLPP1, PLPP6, PNO1, POLR3E, POPDC2, PPIA, PPP1R26, PPP3R1, PRKDC, PRKG1, PRKN, PRMT6, PRR16, PRUNE2, PTPRA, PTPRJ, PURB, PYGB, QKI, RAB3GAP2, RACGAP1, RAP1A, RAP1GAP, RBM38, RCAN1, RCHY1, RCOR1, RFC4, RFK, RHCE, RHOB, RICTOR, RIMKLA, RIMS1, RIMS2, RNF103, RNPC3, ROCK1, RPS23, RRM2B, RSRC1, RSRP1, S100PBP, SAXO5, SBF2, SBK1, SDC4, SDK1, SDR42E2, SEC11C, SEPTIN9, SESN2, SHISA6, SHPRH, SLC10A2, SLC14A2, SLC17A5, SLC26A2, SLC35B1, SLC40A1, SLC4A11, SMARCE1, SMIM11, SMOC2, SNRNP40, SNRPN, SNURF, SOHLH2, SOX14, SOX30, SOX6, SPART, SPATA31F3, SPATA6L, SPTBN1, STAT4, STIM2, STK32B, STRN, SUPT20H, SYCP2L, SYF2, SYNPO, SYS1, TAF1C, TARBP1, TASOR2, TBX15, TDRD15, TECRL, TENM3, THAP6, TMED4, TMEM106C, TMEM117, TMEM218, TMEM237, TMEM239, TMEM263, TMEM50A, TOR1AIP1, TOR1AIP2, TP53I11, TP53TG5, TPGS2, TRAIP, TRHDE, TSPAN18, TTC23, TTC6, TTC7B, TUSC1, UBA7, UBE2K, UBE2V2, UBOX5, UBR5, UNC5C, USP48, VASN, VPS16, VPS33A, VWA8, XKR9, YARS1, YTHDC1, ZCCHC17, ZFAND3, ZFP62, ZMYND12, ZNF341, ZNF358, ZNF671, ZNF704, ZNF829
Column: 12864_2024_10993_MOESM1_ESM.xlsx-S5-Unnamed_4

Genes (7): ARHGEF18, CSF1R, KCND3, KCNE1, KCNE2, PDGFRB, RICTOR
Column: 12864_2024_10993_MOESM1_ESM.xlsx-S7-Supplementary_Table_7_Allele_frequency_of_some_important_genes_for_NPL_LP

Paper: PMC11566569
